Paper: PMC3154935
Gene lists read by software from the paper's tables and supplementary files (Rummagene). Names were converted to human gene symbols, whatever the organism studied; row order is not kept.

Column: pone.0023111.s017.doc-0-Table_S9_Probe_and_primer_sequences_for_qPCR
Caption: than in naïve cells for HSP70, HO, SOS2, IGFBP3 and smaller for TAC1. See **Table S9**  Probe and primer sequences for qPCR. (DOC)  Click here for additional data file
Genes (19): BAX BDNF CD14 GAL GAPDH HSPA1A IGFBP3 JAK3 JUNB MMP9 MTF1 NFYB NOS1 NPR1 NPY PIAS2 RUNX1 SOD1 SOS2

Column: pone.0023111.s015.doc-0-Gene
Caption: the transcriptional profiles (Table 1, complete lists in Tables S2, S3, S4, S5, S6, **S7**)  Group 6: SOCS Acute Phase genes differentially expressed in dying and surviving neurons. (DOC)  Click here for additional data file
Genes (17): AKT1 ANXA5 BTK EIF4EBP1 JAK1 JAK2 JAK3 MAPK14 MAPK8 MCL1 NDRG2 PRKCD PRKCQ RAB1A SOCS2 STAT3 STMN1

Column: pone.0023111.s010.doc-0-Gene
Caption: histopathology (dying or surviving neurons) and the transcriptional profiles (Table 1, complete lists in **Tables S2**)  Group 1: SNCA Homeostasis genes differentially expressed in dying and surviving neurons. (DOC)  Click here for additional data file
Genes (20): BAP1 CCT2 CDC6 CDT1 CFL1 DDX1 HDAC6 HERC3 MAPK1 MYOD1 SBDS SIAH2 SKIL SNCA SPART UBASH3A UCHL1 USP47 USP9X ZUP1

Column: pone.0023111.s011.doc-0-Gene
Caption: or surviving neurons and the transcriptional profiles (Table 1, complete lists in Tables S2, **S3**)  Group 2: CD47 homeostasis differentially expressed in dying and surviving neurons. (DOC)  Click here for additional data file
Genes (12): ADCY9 ASAP1 BDNF BLNK CDC42 DRD4 EIF2S1 EPHB1 GRAP2 KCNJ3 KCNJ5 KCNJ6

Column: pone.0023111.s014.doc-0-Gene
Caption: and the transcriptional profiles (Table 1, complete lists in Tables S2, S3, S4, S5, **S6**)  Group 5: IL1β, CASP3 immune response genes differentially expressed in dying and surviving neurons. (DOC)  Click here for additional data file
Genes (28): ANGPT2 CALB1 CASP3 CCL19 DIDO1 GLI1 GRB2 HPRT1 HS3ST1 IGF1 IGFBP5 IGFBP6 IL1B LYZ MLH1 NOS3 PDGFRA PDGFRB PENK PPP3CC PRKCE PTH PTPRD RET SNAP25 SOD1 TGM2 TLR2
